Gene lists read by software from the paper's tables and supplementary files (Rummagene). Names were converted to human gene symbols, whatever the organism studied; row order is not kept.

Genes (8): COG2, GPT, IL10, IL6, IRF6, NUCB2, TG, TJP1
Column: 42003_2021_2883_MOESM9_ESM.xlsx-B_Spearman_correlations-Spearman_correlations_among_39_key_genera_and_NAFLD-related_indicators
Caption: Supplementary Data 6

Paper: PMC8642482
